Paper: PMC9395537
Source: Rummagene, which extracts columns of genes from supplementary tables. Genes are given as human symbols even where the study used another organism, and not in the table's order.

Column: 41598_2022_Article_17927.nxml--Gene
Caption: prognostic associations were obtained. In addition, two subtypes, including cluster1 (n = 101) and cluster**2**  Mutation distribution of high-frequency mutation genes in the two molecular subtypesTP53CTNNB1CSMD1COL12A1RB1KMT2AKIAA2026TSC2PIKFYVEPCDH11XMEIS2PDZRN4NOS3AATKOR5T2MYO1BANKRD36CSHROOM4LY75NFATC2TRPM3ZNF681ATP13A5CASP8AP2MGLLTNKS1BP1SLC6A11CYTH1ZNF582FOXC1IQGAP3NT5DC1CMKLR1ZNF107PLA2G4EFAM129ACOL4A6OPN4PCNXL3ZNF585BFBXO43LIPIADCY9CPCLASRPSPIDROR5M10ASB5CCDC6ZNF567UBXN4CCR9CCDC62EPM2AFHL5PGLYRP2GPR88SLC26A6STXBP4CHDHTRIM16LERICH6BRBM17SLC9A7P1VWA5APFKPLATGFM1LCE1BFAUHSFY1P1DDX19BTHBDNR2E1TCEB3MOSPD2MFSD4GREB1LCPT1CR3HDM1F13A1HCFC1SGPL1PRMT1CEBPZPDCD1LG2NEURL1NADKFOXI1ADAM10PRR32ACVR1BUBXN7SLITRK3MAN1A1SCN8AKLF16ITGAXHOXA3ZWINTSLC25A32POU6F2
Genes (99): POU6F2 CLASRP LMTK1 OR5M10 ITGAX FAU NADK PDZRN4 STXBP4 FOXC1 PCDH11X SGPL1 ZWINT GFM1 CNOT12 COL12A1 CTNNB1 NEURL1 SLC60A1 HCFC1 MAN1A1 LY75 ZNF567 GREB1L OPN4 RB1 ZNF585B THBD TSC2 ZNF681 NIBAN1 MGLL MYO1B NT5DC1 UBXN4 SHROOM4 LCE1B ANKRD36C SLC26A6 FOXI1 CCDC62 PRMT1 CCR9 HOXA3 MOSPD2 MEIS2 ZNF107 SCN8A VWA5A R3HDM1 SLC25A32 COL4A6 ATP13A5 UBXN7 CCDC6 ADAM10 PIKFYVE SLITRK3 ASB5 CSMD1 TP53 CEBPZ SPIDR OR5T2 NFATC2 DDX19B ELOA PGLYRP2 PLA2G4E GPR88 NR2E1 CYTH1 ZNF582 CASP8AP2 PCNX3 CMKLR1 CHDH IQGAP3 ADCY9 SLC6A11 FBXO43 PRR32 F13A1 ERICH6B NOS3 CPT1C EPM2A KLF16 LIPI PFKP PDCD1LG2 LAT ACVR1B TRPM3 FHL5 BRD10 RBM17 CP KMT2A
